Paper: PMC6417728
Gene lists read by software from the paper's tables and supplementary files (Rummagene). Names were converted to human gene symbols, whatever the organism studied; row order is not kept.

Column: pone.0213779.s004.xlsx-Fig_7-Unnamed_16
Caption: Fig 1A and **S2 Dataset**  Presentation of data to the Figs 1 and 3–7.(XLSX)  Click here for additional data file
Genes (6): AGRP MC3R MC4R NOVA2 NPY POMC

Column: pone.0213779.s004.xlsx-Fig_7-Unnamed_25
Caption: Fig 1A and **S2 Dataset**  Presentation of data to the Figs 1 and 3–7.(XLSX)  Click here for additional data file
Genes (5): AGRP MC3R MC4R NPY POMC
